Paper: PMC5883414
Source: Rummagene, which extracts columns of genes from supplementary tables. Genes are given as human symbols even where the study used another organism, and not in the table's order.

Column: 13023_2018_788_MOESM2_ESM.xlsx-WES_variants-Unnamed_2
Caption: genes was obtained but without any known gene associated with WM disease (Additional file **2**)  List of the candidate variants identified by WES in Patient A. (XLSX 10 kb)
Genes (10): ATP7A, ROBO3, PRKRA, CTBS, MICALL2, HRNR, ARAF, FRMPD3, KARS1, ATG2A

Column: 13023_2018_788_MOESM1_ESM.xlsx-MitONE-Additional_file_1_List_of_the_genes_present_in_the_custom_panels
Caption: next generation sequencing (NGS) custom panel containing genes responsible for mitochondrial disorders (Additional file **1**)  List of the genes present in the custom panels. (XLSX 12 kb)
Genes (221): PUS1, EARS2, POLG2, MRPL44, PDK2, MFN2, NDUFS5, COX20, PARS2, COX6B1, NDUFA7, SCO1, ATPAF2, TSFM, NDUFAF2, GLRX5, MFF, SPG7, MARS2, NDUFAF4, NUBPL, NDUFAF3, SDHA, NARS2, SDHAF2, RTN4IP1, NDUFA2, ACO2, POLRMT, MPV17L, IARS2, SLC19A2, PDHA1, NDUFB7, WFS1, BCS1L, COX10, LIPT2, NDUFAF6, CHCHD10, APTX, PDSS1, NDUFA5, MRPS16, PDK1, FASTKD2, MRPL50, ELAC2, TPK1, RRM2B, NDUFA9, LYRM7, COQ7, TYMP, ISCA1, SCO2, NDUFS4, SLC25A3, ABCB7, HSPA9, NDUFAF5, DNA2, KARS1, COQ2, DARS1, PC, NDUFAB1, NDUFB2, NDUFB4, NDUFS3, FBXL4, AFG3L2, ATP5F1A, SLC19A3, TIMM50, GFER, TARS2, COQ8A, VARS2, PDK3, ACAD9, ECHS1, MRPL3, UQCRQ, PDHA2, DARS2, SLC25A22, NDUFA1, DNAJC19, FLAD1, SDHAF3, POLG, HARS2, GFM1, UQCRB, TMEM70, PDHX, COA8, ETFB, AUH, COX15, DPYD, COQ6, PDHB, NDUFB6, MTPAP, SSBP1, ETFA, MRPL12, NDUFV1, ISCU, OXA1L, DGUOK, HSD17B10, NDUFA10, COA5, TUFM, TRNT1, AIFM1, ISCA2, IBA57, NDUFB5, MTO1, PDSS2, DLD, TRMU, COX14, RMND1, ETFDH, ATP5F1E, FOXRED1, SLC25A4, NDUFB1, NDUFA8, NDUFA6, SLC25A21, COQ3, SDHB, NDUFB8, LARS2, PDPR, LIPT1, GTPBP3, NDUFB3, MRPS22, PCK2, NFU1, COQ4, PDK4, NDUFA3, AARS2, UQCRC2, RNASEH1, NDUFS8, NDUFA13, NDUFS1, NDUFS6, TTC19, MPV17, TK2, ENDOG, LRPPRC, COX4I2, NDUFA12, DLAT, LYRM4, ETHE1, NDUFB9, SDHD, DNM1L, MGME1, NDUFC2, NDUFV3, MRPS34, PTCD1, SDHAF1, HCCS, NDUFB11, WARS2, MRPL23, SUCLA2, TIMM8A, NDUFB10, RARS2, MPV17L2, SDHC, LIAS, PDP2, PTCD2, NDUFS2, CARS2, FARS2, AGK, CISD2, SERAC1, MTFMT, NDUFS7, UQCRC1, SURF1, COXFA4, BOLA3, GDAP1, NDUFAF1, MFN1, MRPS7, NDUFC1, COQ9, MRPL24, TACO1, YARS2, PNPT1, OPA3, SLC25A19, NDUFV2, PTCD3, SARS2, SUCLG1, OPA1, PDP1, NDUFA11, HSCB

Column: 13023_2018_788_MOESM1_ESM.xlsx-MitONE-Unnamed_1
Caption: next generation sequencing (NGS) custom panel containing genes responsible for mitochondrial disorders (Additional file **1**)  List of the genes present in the custom panels. (XLSX 12 kb)
Genes (21): DDB2, MPLKIP, SAMHD1, XPA, ERCC3, ERCC4, RNASEH2C, RNASET2, RNASEH2B, ERCC1, XPC, ADAR, IFIH1, POLH, ERCC2, ERCC5, GTF2H5, TREX1, RNASEH2A, ERCC6, ERCC8
